Paper: PMC11250857
Source: Rummagene, which extracts columns of genes from supplementary tables. Genes are given as human symbols even where the study used another organism, and not in the table's order.

Column: 41467_2024_49782_MOESM4_ESM.xlsx-Supplementary_Data_2-Supplementary_Data_2_Exome-wide_rare_variant_analysis_for_40_IMDs_with_P_2_5_10-6_two-sided_before_multiple_adjustment
Genes (90): PRSS36 TET2 ACCSL TMEM52B PDCD2 EXTL3 SLC17A4 STAT5B TBX10 IL33 EFCAB12 TSHR UCMA LRRC74A OR51A4 PPP1R35 OR52H1 PRR13 PGPEP1L CREB3L3 AKR1C1 LYG1 SLC37A2 CD28 OR6M1 DXO COMMD3 TMPPE MTG2 CBLB HROB OR5A1 CALHM6 C6orf58 MFNG MED13 VEGFA UBTD1 SLC2A7 CSNK2A1 IFIH1 DHX36 CLEC4C RNASEH1 PINK1 CALR ETV7 SSR1 PSMB9 CCT6B MRPL18 CD1D TERB2 WNT10A SEC14L3 CIITA ZNF266 RRP7A KLHDC9 CEP43 ZNF311 AJAP1 AIRIM UGT1A5 CD7 DNASE1L2 CAPN9 PHACTR1 IL18BP CA4 SLC22A11 CFAP410 MUC17 KLHDC7A ANAPC15 GSTM5 ATP6V1C2 ABCG2 VN1R1 DNAAF8 PLK3 GPR151 FBLIM1 FLG PDLIM3 ATP8B3 PECR CHI3L1 KLK1 GCAT

Column: 41467_2024_49782_MOESM4_ESM.xlsx-Supplementary_Data_3-Supplementary_Data_3_Conditional_analysis_of_exome-wide_rare_variants
Genes (5): ZNF311 SLC22A11 FLG ABCG2 DXO

Column: 41467_2024_49782_MOESM4_ESM.xlsx-Supplementary_Data_4-Supplementary_Data_4_Multi-ancestry_exome-wide_rare_variant_analysis_P_0_05
Genes (78): OR5A1 UGT1A5 KLK1 GSTM5 MUC17 WNT10A TMPPE PINK1 CHI3L1 SEC14L3 CCT6B FLG SSR1 MTG2 EXTL3 COMMD3 ETV7 PECR PHACTR1 DXO ABCG2 IL18BP MED13 SLC2A7 CALR GCAT TBX10 DNAAF8 SLC22A11 VEGFA PRSS36 CD7 CEP43 KLHDC7A TMEM52B STAT5B MRPL18 CREB3L3 PSMB9 TET2 CFAP410 UCMA CA4 DHX36 TERB2 EFCAB12 AIRIM SLC17A4 UBTD1 RRP7A CALHM6 AKR1C1 MFNG RNASEH1 PDCD2 FBLIM1 LYG1 ACCSL ATP6V1C2 VN1R1 CD28 SLC37A2 KLHDC9 IL33 PRR13 ATP8B3 PDLIM3 PPP1R35 CAPN9 AJAP1 OR6M1 DNASE1L2 ZNF266 LRRC74A CD1D CBLB HROB GPR151

Column: 41467_2024_49782_MOESM4_ESM.xlsx-Supplementary_Data_4-Unnamed_9
Genes (72): WNT10A TSHR FBLIM1 GPR151 MFNG PINK1 KLHDC7A ABCG2 SEC14L3 EFCAB12 CAPN9 UCMA ETV7 GSTM5 SLC37A2 GCAT TET2 PRSS36 CCT6B COMMD3 PSMB9 CSNK2A1 CEP43 STAT5B TMPPE EXTL3 CREB3L3 MUC17 MRPL18 PDLIM3 MTG2 DXO VEGFA PGPEP1L LRRC74A CALHM6 PHACTR1 PDCD2 ATP6V1C2 CHI3L1 RNASEH1 SLC22A11 SLC2A7 HROB PECR SSR1 AKR1C1 RRP7A DHX36 CBLB ACCSL UGT1A5 ATP8B3 KLHDC9 IFIH1 FLG CIITA OR5A1 DNASE1L2 IL18BP CFAP410 TBX10 SLC17A4 MED13 CLEC4C LYG1 AJAP1 CD1D DNAAF8 AIRIM ZNF311 ZNF266

Column: 41467_2024_49782_MOESM4_ESM.xlsx-Supplementary_Data_5-Supplementary_Data_5_Case-control_enrichment_of_rare_variants_across_consequence_categories
Genes (72): PPP1R35 DHX36 PLK3 TERB2 ABCG2 MRPL18 PDLIM3 AIRIM VEGFA UCMA ATP6V1C2 FBLIM1 AKR1C1 AJAP1 MED13 C6orf58 VN1R1 PDCD2 CBLB PSMB9 SEC14L3 DXO STAT5B CCT6B TSHR ZNF311 PECR LRRC38 MFNG KLHDC9 COMMD3 CSNK2A1 CA4 MTG2 UBTD1 PINK1 CEP43 OR6M1 CD1D IFIH1 CIB4 OR5A1 HROB CALR CHI3L1 TBX10 PRR13 RRP7A CD28 IL33 GCAT CFAP410 PHACTR1 ANAPC15 PGPEP1L EXTL3 CIITA SLC37A2 CD7 KLK1 TET2 LRRC74A TMPPE UGT1A5 KLHDC7A ACCSL OR51A4 DNAAF8 DNASE1L2 LYG1 METTL5 RNASEH1

Column: 41467_2024_49782_MOESM4_ESM.xlsx-Supplementary_Data_6-Unnamed_8; 41467_2024_49782_MOESM4_ESM.xlsx-Supplementary_Data_14-Supplementary_Data_14_PheWAS_analysis_of_common_variants_associated_with_other_clinical_diseases_P_FDR_0_05
Genes (73): TMEM232 MSH5 NCR3 CTLA4 ZSCAN9 SYNGAP1 DDR1 CDSN HMGN4 MUCL3 FLG TRIM26 PSORS1C2 TCF19 GABBR1 GAL3ST2 RUNX3 TRIM31 OTULINL NOTCH4 CFB ITPR3 C6orf15 EGFL8 MTX1 CARMIL1 TRIM15 ZKSCAN8 MLXIPL TAP2 PKD2 TAP1 DXO SLC44A4 VARS2 LRP1 PRRC2A MUC22 LAMB1 PSMB8 TRAF3IP2 GTF2H4 SPATA31H1 C1QTNF6 MUC21 MYRF RNF5 LTA CCHCR1 POU5F1 CUTA BRD2 TPO OR2B2 POM121L2 SLC17A3 ZSCAN12 TYK2 BAG6 PPM1K BTNL2 SLC17A4 MDC1 SKIC2 SAPCD1 ZNF518B BTN3A2 D2HGDH SIPA1 DDAH2 PSORS1C1 IL23R TSBP1

Column: 41467_2024_49782_MOESM4_ESM.xlsx-Supplementary_Data_7-Supplementary_Data_7_Positional_mapping_with_eQTL_and_Chromatin_interaction_mapping_by_FUMA_of_common_variants
Genes (433): CTSW CLIC1 WHR1 ABT1 GRM4 H2BC15 FDX2 COXFA4L2 PSMB9 CTLA4 MOG UQCC3 C2 AP5B1 TPO C6orf47 FEN1 RPS18 PHF1 LRP1 GPSM3 CDSN ABCF1 THAP5 GTF3C6 VPS51 CARMIL1 SIPA1 ZNF512 PPP1R18 TM7SF2 EML3 HSD17B11 TRIM40 BTN3A1 PPM1K LY6G5B ARL2 ZC3H10 SLC17A2 UBD RAB1B TAP1 SLC4A1AP MUC21 ATAT1 PPP1CB TAF11 GPANK1 VPS37D CFB CS CCDC85B BTNL2 NKAPL SLC16A10 SLC17A1 ANKS1A C6orf15 PRRT1 HLA-DOB HSPA1B TRIM46 NOTCH4 NEU1 SAC3D1 RBM4B PACS1 HLA-DMA ATP6V1G2 H1-3 GNAO1 RFC2 LRRC10B SKIC2 ZGLP1 NRP2 HLA-DRB5 TRIM15 DDAH2 ESYT1 TRIM39-RPP21 ZSCAN12 GABBR1 GADD45A DYNLT5 H2BC1 CUTA COL11A2 CCDC121 ZFPL1 RELA ZNF165 ABHD16A NEU4 DDX39B H1-6 OR2H2 MICA CYP21A2 IER3 PBXIP1 ICAM4 GNL1 IFT172 C1QTNF6 FADS1 CYTH4 KCNK7 HLA-A GPN1 MYRF RTP5 MUCL3 H2BC4 DRAP1 MRPL49 ATP8B2 MUC1 SCAND3 FARP2 CDCA5 GBA1 ICAM1 GPX5 THBS3 CCHCR1 RNASEH2C CLIP2 OR2B3 MICB TAPBP TSBP1 GAL3ST2 MPV17 PPP1R10 STAT2 PSORS1C1 CATSPERH OR2B2 KRTCAP2 TNXB FADS3 SLC39A7 LY6G6F-LY6G6D SLC17A3 C11orf68 ADAM15 TIGD3 RUNX3 MDC1 RGL2 VARS1 ZFP57 LTBP3 HSPA1L FAM3A ZKSCAN8 PSMB8 LY6G6C BAG6 REV3L ANKH HSD17B6 BANF1 MUS81 OR5V1 PRIM1 UBXN1 ZBTB22 BAK1 TYK2 PRSS16 H2BC11 TRIM74 SCAMP3 SYNGAP1 RPL41 HLA-DQA2 LST1 H1-5 BRD2 RPP21 FLG POLA2 BTN2A2 STK25 NAALADL1 FNDC4 SUPT7L TCF19 H3C12 ICA1L RING1 ITPR3 MPIG6B FOSL2 CDC42BPG B3GALT4 FIBP OR11A1 FOSL1 CGREF1 H1-2 APOF PLB1 ENTREP3 FZD9 SNX32 BTN3A2 POM121 ABCG2 TRIM27 BTN2A1 TRIM10 VARS2 BRMS1 OR2B6 DHX16 PCNX3 LAMB1 RPF2 MRPL33 PFDN6 LSM2 OR2W1 RAVER1 HLA-C CST6 SF3B2 SART1 LTB SHE PBX2 MAP3K11 TMEM270 DAXX TRAF3IP2 TBL2 TRMT61B TUBB SYVN1 LTA LY6G6D OTULINL ZNHIT2 OLFM2 SLC25A46 LY6G5C TRIM39 LEMD2 SPDEF HLA-G HLA-F H2AC6 SNX15 H2BC13 C4B ZNRD2 ZNF518B PKD2 DDR1 HLA-DRA D2HGDH H2AC13 MUC22 RXRB RNF39 GCKR H2AC7 VWA7 UQCC2 TAP2 SLC60A2 ZSCAN9 HLA-DRB1 ZBTB9 INCENP BTN1A1 BBS1 EHMT2 MCCD1 PKLR GPX6 ZSCAN16 POU5F1 TRIM26 CLNK IL23R AGPAT1 KAT5 AGER PSORS1C2 ZNF391 HLA-DMB GTF3C2 MRPL4 MSH5 ZSCAN23 ZDHHC24 HLA-DQA1 SLC44A4 NFKBIL1 RNF5 C4A FRMD8 H3C4 CYP20A1 MLXIPL DAGLA H4C3 H2BC12 LY6G6F FKBPL GON4L HSD17B8 EIF4H GAL3ST3 MSTO1 VPS52 CSKMT EEF1G STX1A MRPS18B VWCE HLA-DPB1 SCYL1 HLA-DOA TDRD10 ICOS NRM ARHGEF2 IP6K3 HLA-DQB1 POM121L2 FADS2 FAU OR2J1 HSPA1A NCR3 ZNF322 CNIH2 EFNA1 H2AC11 EIF3D WDR46 OR2J3 H4C11 BCL7B SPATA31H1 TRIM31 HLA-B PRRC2A LIMK1 CFL1 SPP1 PGBD1 SAPCD1 H1-4 LAT2 B4GAT1 FAM89B ABHD11 PIK3CG FLOT1 YIF1A ZKSCAN4 LBHD1 CSNK2B OVOL1 FOXRED2 KIFC1 SLC25A45 ZBTB12 PMVK HLA-E AQP10 EGFL8 TMEM151A ZSCAN31 HLA-DPA1 BAZ1B STAT6 APOL4 SCGB1A1 METTL27 TNF CTSF UBQLN4 C6orf136 ATF6B HLA-DQB2 SFTA2 NUDT3 DPM3 PDCD1 NELFE NRBP1 SLC17A4 APOM YY1AP1 SERBP1 PPP1R11 SHMT2 H4C8 GTF2H4 RUSC1 ZNF184 SCGB1D4 NSUN5 RAPH1 CDC37 MTX1 OTULIN FDPS BTN3A3 PDE4A EFEMP2 DXO ZNF311 ZKSCAN3 MAN2A1 MTA2 FER B3GAT3 PRR3 TMEM232 DLD C1orf141 HMGN4 PPT2 TMEM258 AIF1

Column: 41467_2024_49782_MOESM4_ESM.xlsx-Supplementary_Data_7-Unnamed_1
Genes (456): TBL2 RELA GPN1 OVOL1 RGL2 C1QTNF6 TRIM39 UBXN1 BAZ1B H2AC17 NRBP1 SLC17A1 H4C7 HLA-DOB SCGB1D4 EFNA1 NAALADL1 FZD9 ZC3H10 TMEM151A TMEM232 GADD45A ZNF518B C6orf136 BBS1 FDPS MRPL4 H2AC8 PSORS1C1 VPS51 GPX5 SPATA31H1 EML3 EIF4H HLA-DQB1 HLA-DOA HLA-DQA2 NCR3 ZBTB22 NEU1 PSMB9 TAP1 H2AC4 MSH5 H2BC12 GAL3ST2 OR2B2 REV3L ATF6B ABCF1 ZSCAN9 GNAO1 FADS2 H4C3 INCENP ZKSCAN3 SPDEF TRMT61B MTX1 TNXB SCYL1 ANKH RBM4B GON4L PHF1 PRSS16 H3C12 ARHGEF2 PPP1R18 SYNGAP1 STAT6 STX1A ATP8B2 C2 FOSL2 TRIM26 DXO PIK3CG DPM3 H2AC15 SLC17A2 H1-4 FLG H1-5 HLA-DPB1 UBQLN4 PPP1R11 BRD2 GCKR TAF11 C6orf15 LY6G5B ESYT1 SPP1 TRIM10 MDC1 FOSL1 CST6 CDC42BPG HLA-DMA RPL41 D2HGDH MYRF EHMT2 YY1AP1 PRIM1 RUSC1 STK25 GBA1 DRAP1 EFEMP2 TIGD3 TCF19 HMGN4 LRRC10B ATAT1 TYK2 RPF2 TRIM74 SNX32 ANKS1A MRPS18B FKBPL ATP6V1G2 NRP2 WHR1 BTN2A1 TPO PSMB8 PRRT1 MUC21 RXRB POLA2 FOXRED2 CLNK KAT5 BANF1 TRIM46 POM121L2 CDC37 MSTO1 H2BC14 SKIC2 RPS18 BTN3A2 SLC4A1AP B3GALT4 BTN3A1 ZNF322 PPP1CB DDAH2 SNX15 HLA-DRA RAPH1 CTSF YIF1A BTN2A2 H1-2 H2BC9 PBXIP1 FADS1 CSNK2B FEN1 OLFM2 KRTCAP2 ICA1L PACS1 H1-6 SLC25A45 GPX6 RNF5 MTA2 H2AC7 THBS3 GABBR1 ZKSCAN4 HLA-DRB5 NOTCH4 TMEM258 SAPCD1 H3C2 ZSCAN12 H3C10 TRIM27 PRR3 PGBD1 ZSCAN23 MCCD1 FLOT1 ZNF512 SCAMP3 HSPA1B B3GAT3 THAP5 HLA-E ZNHIT2 FNDC4 HLA-C OR2B6 LAT2 LTBP3 OTULIN PPT2 COXFA4L2 SLC39A7 OTULINL SCAND3 HLA-A H1-3 LST1 BRMS1 LEMD2 BTN1A1 H4C6 PRRC2A FAM3A H2AC13 DDR1 ZNF311 MUC1 ABHD16A H2AC6 ARL2 OR2B3 CLIP2 CUTA IFT172 CDSN LAMB1 PLB1 H2BC11 PCNX3 CSKMT OR2J1 HLA-B BTN3A3 ENTREP3 CYTH4 H2BC15 ITPR3 SAC3D1 MPIG6B FARP2 RNF39 CFL1 SF3B2 VWCE EGFL8 METTL27 H2BC1 RING1 MUCL3 H4C13 SART1 STAT2 H3C1 C1orf141 OR2J3 H4C5 LIMK1 EIF3D FRMD8 RAVER1 APOM DLD LY6G6F EEF1G VARS2 ZBTB12 UBD OR2H2 TM7SF2 SLC44A4 ZKSCAN8 RPP21 C11orf68 DHX16 H4C8 TRIM15 PSORS1C2 RAB1B CS C4B FADS3 H2BC17 DAGLA NELFE MUS81 CDCA5 MRPL49 HSPA1A FAU DAXX GTF2H4 AP5B1 H2AC16 PMVK SFTA2 GRM4 SHE TUBB VPS52 GPSM3 HSD17B8 H4C2 HSD17B11 LTB NFKBIL1 PFDN6 GTF3C6 PDCD1 ZSCAN31 PKLR H4C1 OR12D2 LY6G6C CTLA4 SSTR3 UQCC2 CLIC1 H3C8 RFC2 C4A MAP3K11 COL11A2 BTNL2 LSM2 RNASEH2C FAM89B APOL4 TSBP1 HLA-DPA1 ZBTB9 VPS37D PBX2 CYP20A1 BAK1 AGPAT1 HLA-DQA1 CNIH2 CFB HLA-F PKD2 OR2W1 FDX2 DYNLT5 HLA-DMB POU5F1 TRIM39-RPP21 PPP1R10 H4C11 IL23R KIFC1 HLA-DQB2 HSD17B6 MAN2A1 DDX39B SERBP1 HLA-DRB1 ZNF184 NEU4 ADAM15 TRIM40 H2AC14 PPM1K MPV17 NUDT3 HSPA1L ABT1 AIF1 SYVN1 CARMIL1 LRP1 TRIM31 TDRD10 ZNF391 LY6G5C SLC16A10 IP6K3 ICAM1 VWA7 PDE4A ZNRD2 APOF TRAF3IP2 UQCC3 GPANK1 OR5V1 ZDHHC24 OR11A1 TMEM270 ZGLP1 H2AC12 C6orf47 TAPBP SUPT7L WDR46 FIBP IER3 SLC17A4 H3C6 SLC25A46 ICOS CTSW MRPL33 AGER ZSCAN16 TAP2 ABCG2 BAG6 MOG ICAM4 CCDC85B H4C12 BCL7B SLC17A3 CYP21A2 NRM NKAPL FER NSUN5 ZFPL1 MUC22 CGREF1 MICA ABHD11 CATSPERH CCHCR1 LTA POM121 GTF3C2 SCGB1A1 VARS1 H4C4 MLXIPL GNL1 SIPA1 CCDC121 RUNX3 ZNF165 H3C4 H3C7 SLC60A2 AQP10 H2AC11 HLA-G KCNK7 H3C11 GAL3ST3 LY6G6D H4C9 MICB ZFP57 SHMT2 H2BC13 TNF

Column: 41467_2024_49782_MOESM4_ESM.xlsx-Supplementary_Data_7-Unnamed_8
Genes (457): HLA-DQA2 PGBD1 MDC1 REV3L DXO ARHGEF2 GTF3C2 APOM H2BC9 SYNGAP1 SIPA1 ZGLP1 CCDC121 ZNF322 METTL27 FIBP PPP1CB PPM1K SKIC2 TM7SF2 TNF TRIM39-RPP21 FLOT1 BAG6 HLA-G RXRB H2BC15 C4B SLC17A2 H1-2 ICA1L FRMD8 GRM4 H1-6 HLA-DOA CYTH4 KRTCAP2 GADD45A B3GALT4 ICAM1 BANF1 NAALADL1 LTBP3 CSKMT RUNX3 GAL3ST2 PRIM1 H4C3 ZKSCAN3 GNAO1 ANKS1A PSORS1C2 EGFL8 PHF1 TUBB ZSCAN9 FAM3A RELA UBD RNF39 SLC39A7 TRAF3IP2 OTULIN SLC25A46 ITPR3 H2AC14 ZSCAN12 POM121L2 DDAH2 TBL2 DAGLA MPIG6B ZDHHC24 CTSF MSTO1 C6orf136 HSPA1B NRM DAXX NOTCH4 NRP2 CDC37 TPO H2AC4 BRMS1 ZBTB22 FDX2 H1-3 BAK1 NEU1 SPDEF SHE PBX2 ABHD16A TRIM74 H4C2 DRAP1 C1QTNF6 BTN2A1 RPL41 SCGB1D4 ZNHIT2 CLIP2 MAP3K11 VPS52 NCR3 HLA-DPB1 FKBPL ZBTB12 SAC3D1 SSTR3 DDR1 ATP6V1G2 LRP1 C4A NEU4 PPP1R10 MICB FZD9 PKLR H2AC7 GTF3C6 OTULINL SLC17A3 H3C8 LTB PSORS1C1 H1-5 FADS1 CLIC1 H2AC16 PSMB9 BTN1A1 CDSN TRIM27 H4C11 TRIM46 EEF1G DPM3 HLA-DOB SNX15 MTA2 PPP1R11 IFT172 BCL7B PDCD1 LY6G5B IL23R ZSCAN31 MUCL3 MICA MOG BTN3A1 H2AC17 TSBP1 GAL3ST3 IER3 RPF2 GTF2H4 COXFA4L2 SFTA2 H2BC11 ZNRD2 SHMT2 H3C6 KAT5 ATP8B2 SUPT7L MRPS18B H4C12 ANKH GPX6 DHX16 TAPBP SERBP1 TCF19 ZSCAN16 ABCG2 NELFE ABT1 AGPAT1 DLD GABBR1 SPP1 H2AC12 CNIH2 ATF6B HLA-A STAT2 GBA1 GNL1 UQCC3 H2BC17 ZNF165 SPATA31H1 CYP20A1 HLA-DRA MPV17 AIF1 H4C6 VARS2 THBS3 OR2B6 PMVK FNDC3A LY6G6D MAN2A1 SLC16A10 NKAPL C11orf68 C6orf47 SCAMP3 CARMIL1 RAVER1 CTSW RNASEH2C CGREF1 SLC17A1 RPS18 RAPH1 TMEM258 SLC25A45 MRPL4 VARS1 OR2B3 FADS3 SLC60A2 MRPL33 FDPS SLC44A4 TMEM232 TRIM10 KCNK7 HLA-F COL11A2 KIFC1 LY6G6C YIF1A SLC17A4 LST1 H3C7 THAP5 CST6 BTN2A2 ZKSCAN8 IP6K3 H4C13 PRRC2A PACS1 SF3B2 CTLA4 H4C8 TRIM26 CLNK SCGB1A1 H1-4 OLFM2 WHR1 FLG PIK3CG LY6G5C TIGD3 APOL4 FER BAZ1B CSNK2B LTA H4C4 YY1AP1 VPS51 TRMT61B H4C7 CS CCHCR1 MSH5 OR2J1 H3C1 HSPA1A LAT2 H3C10 OR2H2 EFNA1 MUC21 HLA-DQB1 RFC2 BTNL2 EML3 BTN3A3 HLA-B ARL2 DDX39B HSD17B8 HSD17B6 H2BC1 PRSS16 ZC3H10 SCYL1 MRPL49 FEN1 RNF5 BBS1 CCDC85B APOF MUC1 ATAT1 PRR3 ZKSCAN4 NSUN5 RPP21 ABHD11 CUTA RBM4B CDCA5 FARP2 RING1 BTN3A2 ZFPL1 CFB VPS37D INCENP H2BC14 TMEM151A LSM2 UQCC2 MYRF D2HGDH PPP1R18 PKD2 ZNF391 DYNLT5 STAT6 EFEMP2 RAB1B POLA2 H3C4 OR12D2 SLC4A1AP GCKR PRRT1 TRIM40 PLB1 PDE4A PSMB8 HSD17B11 FAU ICAM4 NFKBIL1 B3GAT3 TRIM39 HMGN4 ZSCAN23 OR2W1 GON4L H3C12 ZNF518B TNXB POM121 PPT2 TMEM270 NRBP1 EIF3D MTX1 TRIM31 HLA-DMA WDR46 EIF4H AP5B1 C2 HLA-E TYK2 RUSC1 SART1 MUS81 ICOS TRIM15 OR2B2 POU5F1 PBXIP1 HLA-DMB UBXN1 VWA7 ADAM15 HLA-DRB1 PFDN6 NUDT3 H2AC13 CATSPERH OR2J3 HLA-C GPANK1 MUC22 MLXIPL CFL1 ZBTB9 ZNF512 ZFP57 STK25 EHMT2 PCNX3 SAPCD1 HSPA1L C1orf141 TAP1 H3C11 HLA-DPA1 FOSL2 H2AC15 RGL2 BRD2 H2AC6 H4C9 TDRD10 LRRC10B ZNF311 AGER GPX5 HLA-DQA1 LEMD2 HLA-DQB2 H4C1 SYVN1 LIMK1 H2BC12 H2AC8 GPSM3 FNDC4 CYP21A2 OR5V1 H3C2 GPN1 SCAND3 SNX32 TAP2 STX1A LY6G6F H2AC11 CDC42BPG VWCE ENTREP3 AQP10 ZNF184 UBQLN4 H4C5 ESYT1 TAF11 FAM89B C6orf15 HLA-DRB5 FOXRED2 FADS2 OVOL1 MCCD1 FOSL1 OR11A1 ABCF1 LAMB1 H2BC13

Column: 41467_2024_49782_MOESM4_ESM.xlsx-Supplementary_Data_9-Unnamed_1
Genes (12): MUC22 BTNL2 SLC44A4 SLC17A4 NOTCH4 MDC1 SPATA31H1 CCHCR1 PKD2 SKIC2 POU5F1 RUNX3

Column: 41467_2024_49782_MOESM4_ESM.xlsx-Supplementary_Data_9-Unnamed_9
Genes (7): POM121L2 NOTCH4 ZSCAN12 MLXIPL TAP2 RNF5 C6orf15

Column: 41467_2024_49782_MOESM4_ESM.xlsx-Supplementary_Data_10-Unnamed_12
Genes (47): FLG TRIM31 TSBP1 NOTCH4 OR2B2 POU5F1 GABBR1 MUCL3 MSH5 CCHCR1 TAP1 CDSN TRIM26 MICB LTA MDC1 BTN3A2 PSMB8 DDR1 MUC22 MUC21 BTNL2 GTF2H4 TCF19 POM121L2 RNF5 VARS2 PSORS1C2 SLC17A4 SYNGAP1 MICA TMEM232 TAP2 OTULINL ITPR3 C6orf15 ZSCAN9 PRRC2A CARMIL1 CFB ZSCAN12 SLC44A4 NCR3 ZNF518B HMGN4 TPO SLC17A3

Column: 41467_2024_49782_MOESM4_ESM.xlsx-Supplementary_Data_13-Supplementary_Data_13_PheWAS_analysis_of_rare_variants_associated_with_other_clinical_diseases_P_FDR_0_05
Genes (52): PDLIM3 PHACTR1 CA4 ABCG2 CSNK2A1 RRP7A GCAT ETV7 LRRC38 ZNF311 AKR1C1 SLC17A4 METTL5 UBTD1 TSHR CCT6B PRSS36 CBLB IFIH1 TMPPE PLK3 PECR LRRC74A COMMD3 SLC2A7 ACCSL DNAAF8 CD7 CREB3L3 DXO MFNG KLK1 CHI3L1 SLC37A2 MED13 PGPEP1L TET2 FBLIM1 TMEM52B CALR AIRIM ZNF266 C6orf58 CIB4 FLG CFAP410 TBX10 MRPL18 HROB GPR151 OR2T12 CEP43

Column: 41467_2024_49782_MOESM4_ESM.xlsx-Supplementary_Data_15-Supplementary_Data_15_Longitudinal_associations_between_the_identified_genes_and_risk_of_IMDs_P_FDR_0_05
Genes (78): FLG PKD2 CD7 NOTCH4 SKIC2 CFB VEGFA CFAP410 ABCG2 CBLB TCF19 CDSN PSMB8 TRIM31 CCHCR1 SLC17A3 TMPPE PRRC2A RNASEH1 COMMD3 DXO LYG1 TMEM232 CUTA SLC2A7 ACCSL METTL5 CA4 TET2 OR51A4 GTF2H4 ZKSCAN8 MSH5 PLK3 CEP43 VN1R1 ATP6V1C2 D2HGDH OTULINL MED13 SAPCD1 PDCD2 IFIH1 CHI3L1 SSR1 UCMA PRR13 UGT1A5 IL33 RNF5 KLK1 SLC22A11 DNAAF8 CALR PPP1R35 DDAH2 CSNK2A1 POU5F1 KLHDC7A GSTM5 OR5A1 STAT5B OR6M1 MUC22 CD28 MUC21 POM121L2 TERB2 MDC1 ANAPC15 ZSCAN9 TRIM26 TSBP1 LRRC74A BTNL2 TSHR CIITA MTG2

Column: 41467_2024_49782_MOESM4_ESM.xlsx-Supplementary_Data_16-Supplementary_Data_16_The_intergroup_differences_of_gene_expression_between_mutation_carrieres_and_non-carriers
Genes (12): KLK1 DDR1 STAT5B IL33 CA4 IL18BP CLEC4C BTN3A2 CDSN LTA CD28 CHI3L1

Column: 41467_2024_49782_MOESM4_ESM.xlsx-Supplementary_Data_17-Supplementary_Data_17_Mendelian_randomization_analysis_detecting_the_causalities
Genes (11): IL18BP LTA CA4 STAT5B CLEC4C CHI3L1 KLK1 IL33 CDSN BTN3A2 DDR1

Column: 41467_2024_49782_MOESM4_ESM.xlsx-Supplementary_Data_18-Unnamed_1
Genes (20): OR5A1 ANAPC15 IL33 AKR1C1 UCMA VEGFA RRP7A IL18BP ETV7 GCAT DXO COMMD3 PRSS36 TBX10 MFNG LRRC74A DHX36 PSMB9 ZNF311 SLC22A11

Column: 41467_2024_49782_MOESM4_ESM.xlsx-Supplementary_Data_19-Supplementary_Data_19_Proteomic_analysis_of_rare_variants_associated_with_altered_protein_expression_P_FDR_0_05
Genes (20): FLG STAT5B SLC22A11 WNT10A UBTD1 CD7 ABCG2 UGT1A5 GCAT MRPL18 OR51A4 HROB CREB3L3 SEC14L3 MTG2 DHX36 EXTL3 TET2 CCT6B CALR

Column: 41467_2024_49782_MOESM4_ESM.xlsx-Supplementary_Data_20-Supplementary_Data_20_Proteomic_analysis_of_common_variants_assciated_with_altered_protein_expression_P_FDR_0_05
Genes (71): C6orf15 D2HGDH OTULINL BRD2 TRAF3IP2 BTNL2 CDSN CARMIL1 TYK2 SAPCD1 CCHCR1 MSH5 PRRC2A GAL3ST2 C1QTNF6 MUC22 ZNF518B HMGN4 TRIM15 SLC17A4 MYRF MLXIPL TMEM232 CUTA LTA BAG6 EGFL8 TRIM26 NCR3 TRIM31 SPATA31H1 FLG ZSCAN12 BTN3A2 PKD2 CFB ITPR3 SLC44A4 TPO TSBP1 RNF5 PSORS1C2 TCF19 SKIC2 NOTCH4 ZKSCAN8 SLC17A3 SYNGAP1 GTF2H4 MDC1 POU5F1 MUC21 GABBR1 TAP1 TAP2 ZSCAN9 PSMB8 IL23R CTLA4 MTX1 PPM1K POM121L2 VARS2 DDAH2 DXO MUCL3 LRP1 SIPA1 DDR1 PSORS1C1 OR2B2

Column: 41467_2024_49782_MOESM4_ESM.xlsx-Supplementary_Data_20-Unnamed_1
Genes (417): TNFRSF19 AMY2A IL18R1 SKAP1 CHL1 FCN2 PRCP GALNT2 MEP1B FLT3LG FABP1 GHRL LTBR FOXO3 BGN FUT8 TFPI LDLR FABP6 KLK10 MDK RARRES2 PHOSPHO1 IL12B GNLY MSLN TNFRSF1A CLEC10A CRNN AGRP ROBO1 ARSB PLAUR VAT1 TRIM21 IL5RA ANGPT1 SIGLEC10 PDCD1LG2 IGF1R FXN CFC1 CLEC1B MMP9 SPINT2 PRSS2 SLC39A5 CCN4 IL6 MYOC FCRL2 CCL26 TIMP1 F11R SERPINA12 PTPRF PLA2G10 KIR3DL1 FAS CCL5 MMP12 OSCAR FCRL5 KYNU TCL1A PTPRM DNER PGLYRP1 PNPT1 FCER2 LY96 SIGLEC9 KDR MZB1 TNFSF13B INHBC GZMB CD6 SPOCK1 PIK3IP1 LILRB2 TNF CTSS CDH3 TNXB GRN CNTN4 DDR1 RBP2 WFDC12 IL17RB LRP1 MANSC1 MLN TNFRSF8 CXCL3 CD5 CCL3 CLEC5A TNFSF10 TNFRSF1B SPINK4 TNFSF13 SEMA7A CCL13 GGA1 IFNGR1 PPP3R1 CX3CL1 CXCL8 NOMO1 BCL2L11 PXN BTC VCAM1 CCL20 CCL8 IFNL1 ADGRE5 IL1R2 C4BPB PLTP CD22 FGFBP1 PECAM1 FABP2 OMG PLXNB2 PLA2G15 CCL16 PDGFA IGF2R CCN1 GZMH NECTIN2 CST7 B4GAT1 LAYN CLMP IL17C LPO MERTK PLA2G1B ERBB4 CCN2 CBLIF CCL19 SELPLG BTN3A2 EREG FAP CD1C DLL1 CCL4 CPXM1 CPVL KITLG WARS1 PEAR1 FLT4 SIT1 TRAF2 BTN2A1 KLRB1 SLAMF7 SCP2 TEK CLEC4A CREG1 CDHR5 CTSZ TNFRSF6B CD300E ITGB7 MSR1 CTSO VASN KLK11 CPA1 OSM RBP5 QPCT CCL27 KLRD1 CTSB WNT9A LAIR1 CCL7 LAMP2 ERBB2 PDGFB LRRC25 HSD11B1 APOM TGFBR2 CDH1 PAMR1 NFATC3 TFRC IL7R ALPP ANGPTL2 AMY2B NRP2 CPM CLEC6A DSG3 LILRB4 ADAM15 TGFA UMOD DCTPP1 SCGN NPTX1 NID2 HLA-DRA NID1 BCAN CLC TPP1 ITGA6 FCAR SERPINE1 NELL1 TNC RNASET2 GUSB C2 KIR2DL3 DBI SPINT1 GOLM2 CDHR1 LRPAP1 HBEGF PDCD1 ERBB3 IL2RA CTSC CCL2 GPC5 AGR2 NOTCH3 REG1A OBP2B PIGR CD160 RTBDN TYRO3 CR2 TNFRSF9 IL18 SPINK5 SMAD5 SSC4D MUC16 GPC1 ADA2 NINJ1 CANT1 NECTIN4 PROK1 TXNDC15 IL1R1 LILRB1 GZMA CXCL10 CDCP1 PCDH17 FCGR2B PRSS8 TIE1 ADM CDSN HS6ST1 AGER CNTN3 CCL17 HMOX1 IKZF2 SETMAR CXCL9 THBD CD83 WIF1 CD99 SIGLEC1 CCL23 BAIAP2 PROC LEFTY2 FAM3B BCAM TNFRSF11A CD74 IL32 KRT5 BLMH EPHA2 CD4 IGFBP7 CCL21 SFTPD ICAM3 IL19 SDC4 CXCL17 ANXA11 CTRB1 JCHAIN CTRC EFNA1 TNFRSF14 LAMP3 WFIKKN1 CXCL11 PI3 ICAM4 PON2 CRH FOLR2 PLXNA4 COL1A1 MOG OMD NPY DCBLD2 TGFBI THPO IL18RAP MILR1 KLK14 NTF3 MFGE8 TNFRSF21 CDH17 CD99L2 EGFL7 AMIGO2 APP NME3 KLK13 AIF1 TGM2 ITM2A NTRK2 LY6D SLAMF1 CD302 CPB1 EGFR NBL1 CD207 LAMA4 CD79B CXCL12 IL15RA IL10 VEGFC SPARC PCSK9 MEGF9 SELP CEACAM1 ITGA5 KIT IFNGR2 IL18BP SEZ6L2 TNR CCL11 REG3A LTA CXCL1 TGFB1 FYB1 GFRA2 TIMD4 IL15 ITGB6 CD8A BAMBI KLK8 TFF3 CSF1 TREM2 ENTPD5 ADA SPON1 CLUL1 CRTAM CXCL16 MCAM FRZB PRTG HSPA1A MET DKK1 FCRL6 SOD2 TNFSF11 EPO SIGLEC6 C1QA CD300C NT5E LAT CELA3A TNFRSF4 LAT2 DPP6 CSF3 AMBP HLA-E SH2D1A CCL28 CTSF

Column: 41467_2024_49782_MOESM4_ESM.xlsx-Supplementary_Data_21-Supplementary_Data_21_Druggability_for_the_rare_genes_by_querying_the_GeneCards
Genes (35): KLK1 GSTM5 PLK3 RNASEH1 ABCG2 CALR IL18BP CD7 CD28 VEGFA CHI3L1 IFIH1 SEC14L3 UGT1A5 RRP7A CIITA PECR CA4 SLC2A7 SLC22A11 PDCD2 CBLB ANAPC15 GCAT ATP6V1C2 FLG ETV7 AKR1C1 PSMB9 STAT5B CSNK2A1 DHX36 TET2 PINK1 TSHR

Column: 41467_2024_49782_MOESM4_ESM.xlsx-Supplementary_Data_22-Supplementary_Data_22_Druggability_for_the_common_genes_by_querying_the_GeneCards
Genes (34): DDR1 NOTCH4 VARS2 POM121L2 PPM1K RNF5 TYK2 RUNX3 SLC44A4 C6orf15 MSH5 CFB MDC1 LTA CTLA4 MUCL3 LAMB1 ITPR3 TPO TRAF3IP2 POU5F1 PRRC2A BAG6 FLG PSORS1C1 IL23R PKD2 PSMB8 TAP1 LRP1 D2HGDH SYNGAP1 CDSN BRD2

Column: 41467_2024_49782_MOESM4_ESM.xlsx-Supplementary_Data_23-Supplementary_Data_23_Effects_of_the_identified_rare_genes_on_biological_indicators_P_FDR_0_05
Genes (21): MRPL18 GCAT CCT6B CALR TET2 HROB STAT5B OR51A4 UBTD1 CREB3L3 CSNK2A1 SEC14L3 CD7 MTG2 CIB4 ABCG2 EXTL3 SLC22A11 DHX36 FLG UGT1A5

Column: 41467_2024_49782_MOESM4_ESM.xlsx-Supplementary_Data_24-Unnamed_1
Genes (71): DDAH2 PKD2 C6orf15 BAG6 NOTCH4 CARMIL1 SAPCD1 EGFL8 GABBR1 ZNF518B CTLA4 MUC21 MLXIPL TCF19 DDR1 TRIM26 CCHCR1 MUCL3 TSBP1 ITPR3 ZSCAN12 POU5F1 PSORS1C2 NCR3 TPO RUNX3 TYK2 BTNL2 PPM1K ZSCAN9 TRAF3IP2 PSMB8 PRRC2A MDC1 FLG CDSN SLC17A3 SPATA31H1 SYNGAP1 LAMB1 GAL3ST2 GTF2H4 BRD2 BTN3A2 SIPA1 D2HGDH MUC22 PSORS1C1 HMGN4 VARS2 TAP2 OTULINL OR2B2 TRIM31 MYRF TAP1 CUTA TRIM15 RNF5 DXO CFB LRP1 SLC44A4 LTA MTX1 SKIC2 SLC17A4 POM121L2 ZKSCAN8 IL23R MSH5
